Source: Rummagene, which extracts columns of genes from supplementary tables. Genes are given as human symbols even where the study used another organism, and not in the table's order.

Genes (5): CYP7A1, HMGCR, LDLR, NR1H3, SREBF2
Column: molecules-24-00514.nxml--Primers
Caption: Ex Taq™ kit (TaKaRa, Lot: AK7103, Shiga, Otsu, Japan). Primer sequences are listed in **Table 2**  Primer pairs were used for PCRCYP7A1LDLRLXRASREBP2HMGCRPPARα

Paper: PMC6385166
